Paper: PMC12017234
Gene lists read by software from the paper's tables and supplementary files (Rummagene). Names were converted to human gene symbols, whatever the organism studied; row order is not kept.

Column: 2511753.f1.docx-1-Culex_pipiens_pipiens
Genes (9): C12orf57 C2 C3 C4A C5 C6 C7 C9 SUPT20H
